Paper: PMC9950315 (part 2 of 2)
Source: Rummagene, which extracts columns of genes from supplementary tables. Genes are given as human symbols even where the study used another organism, and not in the table's order.

Column: 12672_2023_629_MOESM8_ESM.xlsx-Sheet1-Unnamed_7
Caption: Supplementary file 8 (XLSX 164 KB)
Genes (772): TTN PPP1R9A FEZF1 BCAS1 ABO PTPRT PIP5K1B TCAP ARHGEF26 SYNPO2L EEF1A2 MRGPRX3 HEY1 KLF15 THSD7B LGI2 VASH2 NIPAL4 SLC22A1 ELAPOR1 DNAH11 UGT8 GSTM2 KCNJ11 ADCY2 HES6 PCDH19 ARL14 NEURL1 ZYG11A PROX1 CSAG3 DMRT2 UGT1A9 RAB3B B3GALT2 CST1 ANK2 PNLIPRP3 NBPF4 MPPED1 CAMK2B PPP1R1A SPTLC3 MYH8 DDN SERTAD4 SOX5 ISLR2 VEGFD ARFGEF3 MAGEA11 PHYHD1 TGFBR3 NR3C2 TMPRSS2 SOX2 MYOZ1 TMEM182 DNAJB13 TREM1 CCDC74A TRIM58 RBM20 FKBP6 PDLIM3 CSMD3 MYLK2 FXYD6 BEX2 KRT4 DEFB103B GPC3 ZBTB16 ANKRD2 GALNT17 UPK3B SLC22A3 KCNJ15 CACNB1 MYBPH MYL2 GJB6 DAPL1 PEBP4 WNK3 PLEKHG6 WFIKKN2 SGCA TNNT3 FHL1 GRIN2A MYH13 CASQ2 ETNK2 SLC26A5 EPGN AIM2 ZNF667 HLF HTR7 PLA2G2F SLC38A11 PODXL2 PTH2R SLC9A4 FABP5 GIPC2 DES GLS2 KCNH1 GPT NBEA PLLP SLCO5A1 SLC1A7 SPRR2F TRIM15 SNX31 ASB5 TCN1 ZNF711 ABCA3 TNXB PTX4 CYP26A1 FOXP2 GPC4 ST6GAL2 ANGPTL1 KCNQ4 ROBO2 TRIM72 PNMA8A SLN NRXN3 CSMD1 GSDMA KRT13 WDR49 MFAP4 FBXO40 TNIP3 MRAP2 SCN5A ACHE SCN1B EN1 SBK1 TLCD3B NEFL VSTM2L CCKAR TMEM38A GJB2 SULT4A1 KLK9 GLI2 FZD7 ADH1B SOSTDC1 CST6 PNCK RSPO4 AGT GAGE4 CLDN20 CACNB4 RGMA SYNPO2 TMEM150C KRT6C IRX1 JSRP1 FOXL2 PDZK1IP1 TEX15 CXCL11 SALL2 GAL3ST2 RETREG1 ST6GALNAC1 MT2A LYPD5 AMOT ACTA1 IL1A UCHL1 UNC45B CHI3L1 AR SAGE1 RIMKLA EPYC XPNPEP2 PYGM PIWIL2 ITIH4 PLCB4 PKNOX2 SMYD1 GPX2 KLHL38 KIAA0319 CSF3 KRTDAP ZNF717 KRT77 PARM1 CHGB DDIT4L DOK5 IGF1 ARK2C SAMD12 BPIFC SSTR5 IFI6 TLCD4 TP53TG3B IGFBP2 MMP13 TRIM63 CACNA1D CTNNA3 AREG SPINK6 OXGR1 CA3 ERBB4 MYOZ3 MYH6 SEMA3D LCE3E KLK5 POU3F1 RBP4 ATP13A5 LRP1B MYF6 NEB MYOM2 TNNI2 SLC29A2 MEGF10 FOXE1 COL4A4 MYOG SBSN ALDH1A1 BHMT2 EPHX3 CKM COL4A3 MYL1 SDK1 MLF1 COX6A2 RBM46 KCNQ5 PAK5 NTRK2 SEMA6C MYH7B CHRNG STOX1 KYNU NKX2-3 MYO18B PRKAG3 TTC28 HS3ST6 CRCT1 SOX21 ABRA ANKRD1 ADGRE1 ARX TMOD1 CDH15 HTR2B NEFM PRG4 CYP2W1 PGPEP1L ESRRG DSG1 GLB1L2 ST8SIA2 SHH CCL19 IL20 ISM2 SLC6A4 SIM2 RSPH14 MUCL1 C7 KCNH8 CACNA1S KRT37 LMOD3 CLU ZFP28 MYO3A TNNC1 SLC8A3 KRT8 FLNC VGLL2 XDH TRIM55 HHATL TMEM255A ABCA8 SCN4A CLDN19 FAM133A SCUBE3 GULP1 ACTC1 ENTREP1 DCLK1 PDK4 MYL11 KRT6B PEG10 KLHL23 CYP2S1 SACK1A MYOZ2 KLK7 STMN2 CHODL NRAP SLC6A14 SCT TAS1R1 TMEM108 KLHL40 SLC1A2 TSPAN12 HS3ST4 SLAIN1 GCNT2 KLHL34 TSPAN10 CACNG1 TMEM233 KRT14 CALHM1 MYL3 CWH43 ARNT2 CSDC2 SLITRK4 HSPB6 MYLK3 RGS20 MEF2C CASQ1 TENT5B TCP11 LRRN1 VIL1 SERPINB4 CSAG1 SLC36A2 MYH3 ZNF420 ZDHHC2 THBD ACBD7 EPCAM EREG TENM2 LMX1B CDSN JPH1 S100A8 DTNA NPPC PPM1H SERPINA3 CRYAB FRMD1 BAIAP2L2 PNMT XIRP2 SOHLH2 GOLGA7B MYOT KLK8 KLRG2 RBFOX1 PHOSPHO1 PRELP UGT1A7 MYBPC1 TXLNB SLC16A14 HSPB7 SLC7A2 CES5A AGBL1 LDB3 KRT1 MB PVALB CACNA2D3 S100A1 NEXMIF ACTN2 CA2 MAGEA4 ADCY5 FAM25G GRB14 FOXA1 CDO1 LRRC2 CYP39A1 NOTUM FREM2 HSPB2 IGFBP5 SORBS1 NNAT PHKG1 ACKR1 RNF150 KLHL30 SPINK7 CHDH TMOD4 ASB9 MDGA2 SLC9A2 CRB2 KRT16 SP9 PLA2G2A CKMT2 CTAG1B WIPF3 SMPX MYH7 SPRR2E PI16 ELN KCNK2 FETUB REEP1 NOX5 HJV MYADML2 MYH2 DIPK1C HSPB3 ANGPTL7 HS3ST5 MSX2 KCNA7 CALB1 DLGAP1 MYOM1 CNGB1 STAG3 STAC3 SGCG MYO5C LRRC39 FGFBP2 WFDC12 PCDHGC5 FBP2 AADAC MYH14 ADGRG2 FXYD1 B4GALNT4 EPHA7 CLIC5 PRKG1 SMCP SV2B CHRDL1 MAP1A IL36G FITM1 MAP7D2 MUSTN1 ZNF610 SDR9C7 FABP3 UGT1A6 DUSP26 DEPTOR IRX6 C6 MIOX CARD18 KRT19 IP6K3 MAPT MYBPC2 BEST3 SPDYC EGF ACACB PI3 FGF13 LONRF2 ATOH8 KBTBD12 PODN FILIP1 NR5A1 KLHDC9 SPRR2B MYPN ASCL4 RRAD WSCD1 ENKUR MEOX2 PLPP7 KRT75 CLGN RYR1 RUNDC3A HIF3A FOXJ1 MAB21L2 ZNF354C ALCAM PRPH2 AGR2 MUSK POU4F1 TRIM54 DOK7 CACNG6 TAC4 ZFP3 RPS6KL1 S100A12 CHRNA1 GPRC5B FRAS1 CDKN2A ATP2A1 IL24 GSTA1 SPANXB1 DSCAM KRTCAP3 MYL4 CARNS1 HPN CILP ABCA13 UPK1B AKAP6 SERPINB3 NPFFR2 FREM1 PPP1R1B SELP NKAIN2 ITGA7 TNNC2 SLC2A4 LRRC4 LCE3A NEUROD2 UTS2R ANO5 GLDC MGAT3 LRRN4CL MYH11 KCNA2 ASB12 RBM24 MTTP ROS1 APOBEC2 MT1E UGT1A8 FAM3B TNNI1 UMODL1 MYH1 MAGEB2 INA PLN FSD2 ZFPM2 PLA1A CT45A5 IFNE NRXN1 PBX1 ALKAL2 PRKAA2 PLAC8 RNASE7 ADH1C TMPRSS11A CEL S100A7A HEPHL1 GARIN1B PCYT1B PPBP SIX4 IGSF11 CXCL1 PNMA8B FAM25A DEFB4A CDA CHRNA9 MLXIPL CACNA2D1 GDA IL17REL ABI3BP SCN9A KCNS1 CMYA5 FABP4 ATRNL1 LMOD2 SLC6A11 PKIA CAND2 LGI3 CSRP3 WNT7A OR2W3 NTS ZDHHC15 GPD1 NR2F1 ITGB1BP2 LCE3D SRPK3 CAV3 SYPL2 AJAP1 ZNF541 MICU3 CDX2 LMAN1L ZBTB7C TRIML2 SPRR2G SH2D5 CNKSR2 SMTNL2 RASSF9 PLCE1 HP DMKN ARHGAP36 PLA2G4E COL10A1 NOG ARPP21 ADH7 CORO6 DGKB IGSF10 MSI1 PLA2G4D PCLO PKDCC NRCAM CXCL10 SLITRK5 SLC60A1 PGM5 THBS4 HOXC10 CAVIN4 TCEA3 KLHL31 STK33 HRC RBP5 SRL PAEP MOXD1 S100A9 DMRTA2 STXBP6 MYB ABCA9 RAPSN MAGEA1 FLRT3 PSG4 AMPD1 VEGFC COLGALT2 CTTNBP2 CP SPTB KLHL41 WNK2 TMEM35A SGCD CASP14 PRUNE2 DLEC1 ALDH3A1 IFNK KCNK10 TRDN PDE4C SHISA2 S100A7 PLAAT5 TSPAN7 FSTL4 TFF3 EXTL1 SAA1 NCAM1 ANKRD23 PTGIS XIRP1 PGAM2 PADI2 CCDC85A USP13 ENO3 ZNF793 CLDN3 MCF2L THSD1 SLIT2 LTF COCH PPP1R27 FNDC5 COL19A1 LOXL4 LRIG1 NOVA1 NFE2 FAM184B INMT ATP1A2 EPS8 MSLN DLK1 LRRC14B OTX1 NRK SYNM ADAM22 CCDC141 ARSI ALPK3 ISG15 APOD KIF12 CPA4 PRKD1

Column: 12672_2023_629_MOESM3_ESM.xlsx-Average_OPMD_Margin_Log2-Supplementary_Table_S1
Caption: Supplementary file 3 (XLSX 7390 KB)
Genes (1366): CYP2F1 DPP4 ABCG1 CAMK2D LCAT RGS2 LILRA4 DIPK1A GSDMA SFXN4 NDRG4 LPP ZNF286A TSLIG3C TIFAB GNG2 HOXD10 MTDH RPL7A S100A14 ALOX12B IL1R2 ASPN SPON1 PITX2 GRIN2A FLT3 SLC16A1 IRS2 CHRNA9 FAM124B PAK6 REEP4 CHCHD10 KLK14 CREG2 CD84 MRPL52 TREX2 MAFF GGA1 INPP1 SERPINB4 FMO5 PIGK SH3BGRL2 KRT15 PRRG2 SCNN1A KCND2 ZNRF1 LY96 MYO3B ATF3 SDK1 TFAP2E SIAH3 LEMD2 MCRIP2 TNC GSTO2 ZMYND19 CEACAM1 UQCC3 HBA2 PLS1 PGLS SHC1 PPP1R15A COL8A1 DCBLD1 SLC27A6 PTPN22 B3GALT4 P4HA1 YTHDF3 CCL3 RTL6 UPF3A OPLAH ADAMTS15 KRT17 MTMR2 AGPS DCTN3 KLK9 SPIRE1 CPVL BRME1 AGPAT2 TBC1D2 PPOX ZBTB42 OAS3 NT5M TLK1 DECR1 GSR ADAMTS7 UBTD2 COX19 EPHB2 PDCD4 MRPL4 DUS3L RHOT2 BLOC1S1 SERPINB12 PYM1 ZSCAN31 NIBAN2 LCE3E PIGQ TDO2 SPSB3 SDC4 SLAMF8 RHOD DDT RNF19A POLK ACSBG1 TBKBP1 FOXA1 CDK14 CXCR6 RIMS3 RPP25L HS3ST1 ECM2 GPR137B CCNB1IP1 PCDH17 ARG1 SLC30A1 EMB HK2 GADD45B CCND2 PLA2G4D LIG1 FCSK CRYBG2 SLC2A1 IQGAP2 TPBG AIFM1 GRHPR TSPO SIRT7 NEU2 SH3PXD2B VPS9D1 COL4A1 CXCL10 SLC4A11 CNNM1 MRPS2 HACL2 AQP3 WFDC5 SHISA2 SERTAD3 GJA3 LYLDT1 CLASRP P3H4 ADAMDEC1 CLEC12A RPL18 IFI27L1 BCAT1 ADAMTSL5 GNA12 ATP10D PLA2G2D DERL3 EXOSC7 DDX60 AFF2 NHP2 RAB31 PROC PRX CTHRC1 ALDH1L2 CCL13 PTPRZ1 GASK1B ASPRV1 NRK LPCAT4 CCR8 STEAP4 ARSJ CYP24A1 FBXL16 SEC24D TNFRSF9 ETV2 RASSF3 SHOC1 RHCG EFS DOCK11 MAL SMIM5 XKRX ESPN ATP2B1 SNX30 KEL CD226 SLA2 RASGRP1 CPA3 IL2RB HOXA7 SERPINB6 RGL1 VSIG2 LCE1E USP38 NKX2-3 ESRRA ETHE1 FRAS1 ABCG4 TGM6 GCHFR F5 ZNF512 RARG GNAI1 IGFN1 TSHZ2 EPSTI1 CD200R1 IL7R ACSF2 TMEM126B RBM23 LRATD1 MMP12 LSAMP ACLY NHSL3 SPTBN5 PCYT1A PCDH12 COL1A2 EXD3 COL12A1 CCN4 EIF4EBP1 SLC6A14 COA3 NDUFS7 PXMP2 OSR2 ELMO3 LMNTD2 SHTN1 RPTN STN1 ANTXR2 CLIC2 NDUFS8 WIF1 RNF224 RFTN1 CDK15 YJU2 THAP12 CUL9 WNK4 GALNT6 NT5DC2 NTS ELN IDH3G PGAP3 DHRS11 LGI3 AFAP1L2 HSD17B8 ELAVL2 PGLYRP4 NLRP2 GATD3 PIDD1 STEAP1 ABCA12 ST8SIA4 RPL10A TUBB4A ADARB2 CDSN AMPD3 ZDHHC11 FUT6 QTRT1 PCDHGA12 RNPEPL1 POC1A CLDN4 TRIM9 EPHX2 UBAC1 THSD1 ANXA1 LCE1B AP1G2 GPR15LG DMTN KLK4 PDLIM2 DDAH2 COMTD1 BEND6 DSC1 NETO2 PSCA LCE1A NDUFB8 NOL12 PDE8A ATP13A5 IL1R1 EYA2 GRTP1 CDK5RAP3 MXD3 MSN PHLDB2 KLHDC8A ZNF839 SEMA3C ELF3 DDB2 CRACDL ATP5ME SUSD1 MAB21L4 PHKG2 CXCL9 HRNR EDF1 MSR1 KCNJ14 SCIN CLDN7 ZFP36L1 SPINK9 RPL18A GALE PAQR7 PHLDB3 LPCAT2 FSCN1 NDUFS3 UQCC5 SNX10 SLC39A6 CLDN19 CIAO3 CLDN8 FAM43A IQCN MLF1 BCO1 COX4I1 CAMSAP2 LCE1D KLHL17 FNDC3B ZNF627 F13A1 LCE2B KRTDAP SYT8 LRFN2 BAG1 HBA1 IGSF22 LRRC8D C2 GRB7 RECQL5 MZB1 RNF2 GTF2H4 FER1L6 RORA PLA2G4E C9orf152 BMP2K CYP2C9 ZIC5 FAT3 NEK7 GIPC1 SELP IGSF10 SLC9A3 CDH11 NCKAP1L SPAG16 PRICKLE4 FBXW4 CPA4 HINT2 SLC25A25 RRAGD FOXRED2 SPAG17 KCTD4 COL5A2 PDPN FOS RABL6 EZR TBCEL SMPD2 MGAT4B WWTR1 ABHD11 LIPG ABCB8 GCLM SAMSN1 HMGCS2 NEFL SLAMF6 MPND GOLGA7B NTRK3 KAZN PLEKHH3 RPS15 ARL5A RAB23 MYH14 NRBF2 CIB2 LLGL2 JCHAIN NDUFS6 STXBP2 IL2RA PNLIPRP3 MRPL23 ENDOG APP METTL17 EGR1 NOP53 PLA2G4F CSF2RB NRARP FCHSD1 PNPLA1 C19orf33 COXFA4L3 MYC KDF1 PIEZO2 THAP4 ADAD2 ETNK2 NLRP10 FZD2 PI15 FOSB HTRA3 PIK3CG DYRK3 PNPLA3 POLRMT PARP2 PAPSS2 HOXA1 COL3A1 SVIP ZNF469 UBB VWA2 GOLM1 GFPT2 MICAL2 ITPRID2 BCL11A HSPA13 TGFB3 DHX35 ZNF532 DAPK2 ZNF518B ERBB2 RHOV TRUB1 DEAF1 TMEM45A TYR UBXN4 SERPINB3 KIF22 FRS3 HMGB2 NAPEPLD MAPK6 ADCK1 TRNP1 GNB2 EML3 KRT78 VPS37B YWHAH RMDN2 PRRX1 MCTP1 AIFM2 CHST11 COL4A6 CCPG1 LCP2 CSRNP1 SPINK6 DTHD1 NR4A2 FAM171A2 PON2 SMAGP TACSTD2 ZNF22 CAPN1 CPSF4 RASD1 JPT1 SLC41A2 TESPA1 KRT36 ENTPD7 BOC CPTP SFTPA1 CLIC3 TMEM86A TRIM28 JHY CEL PLIN3 ADAMTS1 SLC30A7 EMP1 MRPS18B NDUFV1 VCPIP1 ENAH MIGA2 PI3 ZNF554 JAZF1 HSPA6 LRRC15 HBB GCNT2 PHC1 NDUFB11 RIMBP2 LIPN BCAN IL6 RPL3 CD36 RNF43 TTC7A ITGAV ATP6AP2 SLC28A3 NAV3 GINS2 LCE1F MOB2 ITK PAX1 CLK1 OGFRL1 CHMP2A MRPL38 KLF4 KRT8 P2RY10 GSTP1 DPF1 BPIFC MCUB KBTBD6 CTSC RAC3 PPP1R1B TEDC1 TNIP3 MUC21 EVA1C GPRIN1 ID2 COPE SGPP2 SYTL1 CCR5 SEL1L3 ADAMTS12 TRPM1 TBC1D10A PDGFC HOXC9 MAPKAPK5 PCDHB14 PER1 CACNA1G KLF6 SKIL ACP6 KCNK10 NRCAM MT1X ECHDC2 GLS2 SLC6A1 HTR7 THOC3 SSNA1 CCL20 IL12RB2 PLEKHA2 PRR15L CFAP410 GSTZ1 SCNN1D SPARC EGLN3 RPS28 CTSO SLC39A10 PRKACB IFIT3 ESYT3 SORCS2 NLK FCHSD2 RALGPS1 LHX4 SLC4A5 HOXC6 GOSR1 NUCB2 NOD2 FAM89A FRMPD1 ICOS DLG2 COX8A CSGALNACT1 UPK3B KCTD12 MARCKSL1 DBNDD1 PMEL ZNF281 SH2B3 S100A12 CROCC SPINT1 NCDN IRAK2 TJP3 MAN2C1 CYP3A5 MCM7 ITGA8 DUSP1 RPL14 CBX2 PPP1R13L ARHGEF5 GZF1 PRND ABCA7 TMEM123 PDCD7 NOXA1 SRPK2 ATG4D MPEG1 PAX5 HEPH LAX1 USP43 SLC25A24 KPRP CCR7 IFI16 HTR3A CRIP2 PARP14 RBPJ EGR2 DHRS12 IFIT2 FBXW9 FAAH SIRPG MS4A2 RAPGEF3 COL1A1 NUDT14 ARHGAP18 ACP7 CMA1 FRAT2 ZNF827 CNTNAP2 CSTB ATP2C1 CCDC190 AMMECR1 SELE CERCAM ADRB2 DLL1 GALNT12 CYTH2 IL36RN MINPP1 FPR3 ADA2 ZFYVE21 SLC15A1 ELOVL7 D2HGDH CHRDL2 UCKL1 HSD17B10 MBLAC1 RPS9 MMP9 ZFP36 GRIA3 TSPOAP1 RPLP1 C1orf216 CCDC88A FOXN2 ADAM17 FOXP3 RBM20 BIRC3 TRAPPC14 PNMA5 IL4I1 INPP5E DDX60L XPR1 PMEPA1 EFR3B ACSL4 DCAF17 VCAN SLC4A7 NASP ABCC3 LCE2D LMF1 SCRN1 LRRN3 CAPN5 FIZ1 SPMIP6 PPDPF APOLD1 PANX1 RAP1B PIK3R3 PDK3 DCAF11 LRRC8C TMEM139 TMEM147 KRT24 PSORS1C2 TRAPPC6A CNGB1 HSPE1 CDT1 C6orf136 SNX18 PLEKHG6 FMNL3 ATP2C2 RFNG BTG2 HEPHL1 ARHGEF19 KCNG1 SNRNP70 EPS8L2 CKMT1A ESPL1 SLC1A3 CYP3A4 MIB2 CLDN23 EREG ARMC1 POLR2I NPPC PCDH10 SYT17 KLRB1 PDE5A MYG1 CCDC12 TMEM230 NUP85 IKZF1 P4HTM FAM3B GCNT3 PTN MTSS1 BARX2 GJA1 A4GALT CDC14B NRIP1 SYNGR1 LCE6A RHEX TECR AZGP1 LMAN1 RPL13 BTLA SLC36A1 KRT37 EML1 COL6A3 DELE1 NEDD1 ALDH4A1 HKDC1 TLE5 PHLDA1 FAT1 HSPA1B ZAN COQ4 PIP4P1 BICDL2 ACBD4 MRPL41 AIF1L CCL18 LRRFIP2 COL10A1 PACSIN3 CES3 GTF3C5 PTGES2 AREG GATA3 FAM3D PXK MRC1 TRANK1 TDP2 DUS1L CRIP1 P2RY14 SLC34A3 FLYWCH2 PKNOX1 CPS1 ZNF219 AFG3L2 MGST2 FLG2 GRN MRPS25 BAIAP2L1 SDR9C7 BEX4 UBALD1 NDOR1 EIF1 CYP4B1 PLEKHG3 CD28 ISL2 KCNQ1 GPR34 LCP1 QTMAN IGSF3 FYB1 TBL1XR1 THOP1 ALKBH7 HAUS7 SLC25A29 CDC42EP2 SLC40A1 CLIC4 PPT1 GPR39 UBXN11 MYL5 FBXO45 HSPB1 ANKRD50 LMAN2 CKMT1B GPR171 GPR161 ZIC2 ST8SIA2 APOL6 LRCH4 EN1 SQLE PCDHGB2 REEP6 FBLIM1 ODC1 CALU PIK3AP1 LIMA1 NALF2 TMCC3 RPS6KC1 MAFK FAP WASHC1 SLC18A2 CLEC7A PIGZ HCAR3 CALCRL TTYH3 HES1 GPR153 HAUS5 SCN3B ARL16 COL5A1 CMPK2 EPB41L4B SAT2 NOX4 LAMB3 ROBO1 SAMD5 C15orf40 ELF5 EVI2A BTN3A1 POLR2J SLC2A9 ELOVL5 MYO15B NUDT8 SKAP2 TBX18 SIM2 AKR1B15 ADAMTS2 LCE2C NEIL1 ZNF414 TUBB3 CRMP1 HAL RMND5B NDUFAF8 ANXA11 SULF1 GALNT7 ZIC1 SLC26A9 USB1 RASSF7 NAV1 PMM1 ITGA6 UPK2 MMP16 YBX2 RBP7 DYNC2I2 CHADL SPRED1 GNPDA2 COPS9 WNT2 SLC8A1 KDELR3 LRRC45 MYO1B RIC3 STEAP1B TLR8 E2F2 C1QTNF6 HLA-DQA2 CARD18 JMY PNPLA7 SHISAL1 RHOB SPHK1 LIPK JUND INPP4A DSG1 HOXC13 SPINK13 PXDN SPIN4 GARIN1A CIB1 LCE3C TTC21A PLEKHA3 CXCL14 CHST1 LTBP1 CDK2AP2 HDAC11 SLC25A32 CNTN1 NR2F6 MCM3 PEMT IL36G HMGA2 KIFAP3 GATM CRTAC1 ZNFX1 S100A7 ACADVL CD209 PRDX5 LYN POU3F1 CCN6 LRRC8B PAX9 CA2 ZBTB7C ITGA1 HYAL4 CD86 NUP93 TNFSF13B LRP12 RMDN3 CCR4 ZNF692 SPTLC3 FAM234A SNCAIP CLUH GPRIN3 CDK10 PEAK1 CLYBL KRT40 NHERF1 F2RL2 PARP9 SPRR2G CACNG4 TMEM263 ATP2B4 SERPINB1 JUN INTS10 CDK17 STAT1 TGM7 RNF208 OSTF1 CPZ PYHIN1 KLHL4 NR4A1 HES4 TYSND1 KLF12 NLGN4X ETFB CLTB ACAP3 TNFRSF8 ZNF585A TMEM238 MRGPRX3 EDN1 SH3GLB2 ELAPOR2 SFXN3 BTN3A3 DTX3L NELL1 KLHDC7A RAD9A CD1B FUT3 SNPH CCR1 ERAP1 BICD1 LDLRAD4 SHMT1 EPAS1 AQP5 HOXC4 PCDHGC5 IFIT1 MUC20 KRT32 HACD4 RAB29 STOML2 TRAM2 GALNT10 RGS11 MRPL12 MFSD2A TPRN DCT ABCC4 KRTCAP3 MYH10 PITX1 GTPBP3 TRPT1 IER3 TMCO4 RPS8 MT1E TMC4 LOX GREM1 ALOXE3 COL4A2 UBE2Q2 CAPNS1 LYPD5 MFHAS1 RPLP2 ATP6V0A4 RPL28 CASK FMNL2 LURAP1L LPXN CHST2 TRPV3 AMN ETS1 FAM221A ATP5F1D TRIP10 TENM2 TMT1A CIRBP GIT2 NDE1 ABHD14B FKBPL TM4SF1 WDFY1 MAGEL2 HLA-DQA1 MLEC RASSF2 RPL13A C15orf62 SOX21 ZNF446 RPS19 PTPRC CFI FOXRED1 MYO5A CD9 OAS2 TMEM109 ARHGAP31 ZNF273 CREB3L4 KHDC1L ENDOV LRRC24 TBL3 C8orf82 CAPS DLX6 S100A13 ANKRD29 DMRTA1 CREB1 ARHGEF16 CIDEB YOD1 CSMD2 SOX9 ANKEF1 PLA2G2F DHRS4L2 ACCS POSTN ARHGAP28 PPT2 RPL10 IFNAR2 SLFN5 ARHGEF6 QRICH2 CEP76 DTX2 DLK2 MEGF6 LIPM JUNB CD80 NREP MTG1 GPX8 KRT4 ECI1 GBP5 CCN1 NPAS2 DCXR PWWP2B IL33R SNX20 ENPEP MAOB GNS SELENOO GLI2 FCGR3A MSRA TOX3 CYP4F12 PDP1 ENTREP1 SUCNR1 LCE3A EMP2 ADGRB2 GMDS SEPTIN11 PIN4 SNF8 IER2 KRABD1 PLEKHG4B MPZL1 RRP1 CAPN10 SLC7A4 TMEM200A PCSK1 PGBD5 WNT5B CYP39A1 ADAM23 SLC12A2 NMU ZNF544 DRG2 CXCL2 SIGLEC6 NRG2 PRKCZ CYBB PAOX UBAP1L DLX1 EIF3K STK4 SYTL4 S100A7A CITED4 GJB4 DNAJB1 PAX6 PHYHD1 CASP9 KPLCE RPS12 OASL ASIC3 SH2D5 ADGRL2 ERLEC1 LYPD6 CELSR3 PARP8 EN2 HSPA1A FCGR3B PRR9 EDN2 PPP1R37 LCE2A SESN3 RB1 DNMT3B PPFIA2 CNKSR1 SERPINB7 NDUFA11 CD33 LCE1C CLCA2 SAMD9L SLAMF7 KRT75 PGM2L1 GLIPR1 THY1 DOK4 ST3GAL4 DCANP1 ADM SLC25A5 RLIM CENATAC ELL3 ZNF519 NFE2L3 AGFG2 BBS5 HRAS PHYHIP GADD45G TBX3 APCDD1L ITGA4 CEMIP CPA6 KBTBD7 TMEM129 FBL EMD PLLP TENT5B TRAM1 CD180

Column: 12672_2023_629_MOESM4_ESM.xlsx-Human_Oral_OPMD_SCC_Common_Gene-Supplementary_Table_S2
Caption: Supplementary file 4 (XLSX 46 KB)
Genes (136): SH2D5 EN1 SEMA3C IL6 WNK4 VSIG2 SAMD5 PTPRZ1 TRPM1 CEL CLEC12A UPK2 KRT75 PPP1R1B ZIC1 MT1X PCSK1 SHOC1 PAX6 HOXA7 CHRNA9 CHST1 POSTN PITX2 PNPLA1 CCN6 RPTN HBA2 CYP3A5 NFE2L3 HMGCS2 ZIC5 SLC28A3 YBX2 NR4A1 LIPG RNF224 FOSB GLS2 GASK1B GRIA3 TNFSF13B HOXA1 HMGA2 KRT37 KHDC1L ADAMDEC1 NLRP10 SLC6A1 HSPA1B ABCA12 KLHDC8A SIM2 NAPEPLD ACP7 COL5A2 CXCL9 PAX1 CPA6 CREG2 CNGB1 TJP3 GPR39 CSMD2 BCAN TMEM139 TGM6 TNC CDSN HBB KRT15 C1QTNF6 COL3A1 CCDC190 BARX2 FOXA1 CD180 LRRC15 ASPN C9orf152 ZIC2 CCL18 NKX2-3 WNT2 NLGN4X ASPRV1 SLC7A4 ITK CYP3A4 FAM3B MRGPRX3 CYP2C9 SLC34A3 JCHAIN FAM89A NPPC LGI3 CLDN19 TENM2 HBA1 ETNK2 MYO1B SPINK13 GREM1 CHST2 KRT32 APCDD1L ADAMTS12 EGR1 ADARB2 SNX10 CHADL DOCK11 SLC27A6 KRT36 SKAP2 CCR8 ENAH PI15 HSPA6 HOXC13 PMEL EN2 SHISA2 CLDN8 MYO3B COL4A1 ICOS CNTNAP2 HOXC6 ITGA4 TNFRSF9 TBX18 GALNT6 CYP4B1 LOX
